Paper: PMC12455829 (part 3 of 5)
Gene lists read by software from the paper's tables and supplementary files (Rummagene). Names were converted to human gene symbols, whatever the organism studied; row order is not kept.

Column: 11658_2025_792_MOESM12_ESM.xlsx-All_genes-Supplementary_Table_11_ATAC-_and_RNA-Seq_data
Genes (1277): ABCC2, ABCC9, ABCG2, ABHD4, ABI3BP, ABLIM1, ABLIM2, ABLIM3, ACOT11, ACOT9, ACOX2, ACP3, ACSL5, ACSS1, ACTC1, ACTN1, ACTN2, ADAM12, ADAM19, ADAM22, ADAM33, ADAM9, ADAMTS12, ADAMTS16, ADAMTS2, ADAMTS6, ADAMTSL1, ADGRA1, ADGRA2, ADGRB3, ADGRE2, ADGRG1, ADGRG2, ADGRG6, ADGRG7, ADGRV1, ADORA2B, ADRA1D, ADRB1, ADRB2, ADTRP, AFAP1, AFAP1L1, AFAP1L2, AFF3, AFP, AHNAK, AHR, AHRR, AHSG, AIFM2, AJUBA, AK7, AKAP7, AKT3, ALCAM, ALDH1A1, ALDH1A3, ALDH3B1, ALOX5AP, ALPK2, ALX1, AMBN, AMER2, AMIGO2, AMOTL2, ANK2, ANKRD1, ANKRD13A, ANKRD24, ANKRD44, ANKRD6, ANKRD7, ANLN, ANO5, ANXA1, ANXA10, ANXA2, ANXA3, ANXA8L1, AOPEP, AOX1, AP1M2, APBB1IP, APCDD1, APELA, APLP1, APOBEC3G, APOD, APOH, APOL1, APOL6, ARAP2, ARAP3, ARHGAP10, ARHGAP19, ARHGAP20, ARHGAP22, ARHGAP26, ARHGAP29, ARHGAP31, ARHGAP4, ARHGAP42, ARHGEF28, ARHGEF6, ARK2C, ARL4C, ARNT2, ARPP21, ARSD, ARSI, ARSJ, ARSL, ASIC2, ASL, ASPSCR1, ATG9B, ATP1A1, ATP1B1, ATP2B1, ATP6V0A4, ATXN1, AUTS2, AXL, B4GALT6, BAHCC1, BARHL2, BARX1, BAZ2B, BCAR1, BCAR3, BCAS1, BCHE, BCL11A, BCL11B, BCL2, BCOR, BDNF, BEND5, BEX1, BGN, BICC1, BIN1, BMAL1, BMAL2, BMP2, BMP4, BMP6, BMP7, BMPR1B, BNC1, C10orf67, C11orf68, C12orf75, C1QL3, C22orf15, C2CD3, C3orf52, C3orf70, C4BPB, C5, C6orf132, C7orf57, CA11, CA12, CACHD1, CACNA1G, CACNA2D1, CACNB2, CADM3, CADPS2, CALCB, CALCRL, CALHM2, CALU, CAMK1D, CAMK2D, CAPN5, CAPSL, CARD10, CARD19, CAVIN1, CAVIN2, CBX4, CCBE1, CCDC148, CCDC171, CCDC200, CCDC80, CCDC85A, CCDC88C, CCDC89, CCL2, CCN1, CCN2, CCNB3, CCND1, CCND2, CD109, CD14, CD163L1, CD247, CD248, CD2AP, CD34, CD44, CD55, CD58, CD59, CDA, CDC42, CDC42EP1, CDC42EP3, CDC50A, CDCP1, CDH13, CDH2, CDH23, CDH7, CDH8, CDK6, CDKL2, CELSR1, CEMIP2, CENPVL3, CEP112, CES3, CFAP221, CFAP251, CFAP46, CFH, CHCHD7, CHIC2, CHN2, CHST2, CKB, CLCA1, CLCF1, CLEC11A, CLIP1, CLIP4, CLSTN2, CLU, CLVS2, CLYBL, CMTM6, CMTM7, CNEP1R1, CNN1, CNNM1, CNTN1, CNTN4, CNTNAP2, COL12A1, COL18A1, COL24A1, COL25A1, COL3A1, COL4A5, COL4A6, COL6A2, COL7A1, COL8A1, COLGALT2, COTL1, CPA3, CPA4, CPB2, CPD, CPM, CPNE4, CPNE7, CPPED1, CPQ, CPVL, CRABP1, CRACD, CREB3L1, CREB5, CREBRF, CRHBP, CRIM1, CRISPLD2, CRMP1, CRYBG1, CRYBG2, CSF1, CSMD3, CSPG4, CSRNP3, CTNNAL1, CTSC, CTTNBP2, CUL4B, CUX2, CXCL1, CXCL3, CXCL8, CXXC4, CYP11A1, CYP26B1, CYRIA, DAAM1, DAB1, DAB2, DBP, DCBLD2, DCLK1, DCN, DDAH1, DDX60, DDX60L, DEF6, DENND5B, DGKB, DIO2, DIPK1A, DIRAS1, DIRAS3, DIXDC1, DKK1, DKK2, DKK3, DLG1, DLG2, DLGAP1, DLK1, DMD, DMKN, DMRTA1, DNAH10, DNAH5, DNAJC12, DNAJC15, DNMT3A, DOCK2, DOCK5, DOK6, DPYD, DPYSL5, DRAM1, DSG2, DST, DUSP10, DUSP14, DUSP26, DUSP4, DYNC1I1, DYSF, EBF3, EBPL, EDA, EDA2R, EDN1, EDNRA, EFCAB13, EFEMP1, EFNA3, EFNB1, EFNB2, EGFR, EHD1, EHD2, ELAPOR1, ELAPOR2, ELL2, ELN, EMP1, EN1, ENC1, ENPEP, ENPP3, EOGT, EPAS1, EPB41L4B, EPDR1, EPG5, EPHA2, EPHA7, EPHB3, EPHX4, ERAP2, ERBIN, ERGIC1, ESM1, ETS1, ETV4, EVA1A, EYA1, F11R, F2RL1, FADS2, FAM110A, FAM114A1, FAM3C, FAT4, FBN1, FBN2, FBXL14, FBXL7, FBXO15, FCHO2, FCMR, FDX1, FEM1C, FERMT2, FEV, FGF1, FGF13, FGF14, FGF2, FGF5, FH, FHDC1, FHL2, FIBCD1, FILIP1L, FJX1, FLI1, FLNB, FLNC, FLT1, FLT4, FMN1, FMN2, FN1, FNBP1, FNDC3B, FOSL1, FOSL2, FOXG1, FOXO1, FOXP2, FREM1, FRMD4A, FRMD6, FST, FSTL1, FTCDNL1, FZD1, GAB2, GADD45B, GADL1, GAL, GALNT1, GALNT16, GALNT18, GAS1, GAS6, GATA4, GATA6, GBE1, GBP3, GCNT1, GDF10, GDF6, GDNF, GFRA1, GFRA2, GLB1L2, GLG1, GLIPR1, GLIS1, GLIS3, GLRB, GNA14, GNAI1, GNG12, GPC1, GPNMB, GPR158, GPR174, GPR176, GPRC5A, GRAMD1B, GRAMD2B, GRB14, GREM1, GRHL1, GRIK4, GRK5, GRP, GRPR, GSDME, GSG1, GSR, GUCY1A1, GUCY1A2, GYG2, HAP1, HBEGF, HDX, HEG1, HES1, HEXB, HIVEP2, HLA-B, HLA-C, HLX, HMCN1, HNF4G, HOOK1, HOXA1, HOXA3, HOXD10, HOXD13, HOXD9, HPDL, HPGD, HRCT1, HRH1, HS3ST4, HS6ST2, HTR1D, HTRA1, IFI44, IFI44L, IFIT2, IGF2BP1, IGF2BP2, IGFBP2, IGFBP3, IGFBP7, IL12A, IL13RA1, IL15, IL1B, IL1R1, IL1RAPL1, IL4I1, IL4R, IL6, IL6R, IL7R, INPP1, INPP4B, INSYN2B, IQGAP1, IQSEC2, IRF1, ISL1, ISM2, ITGA3, ITGA6, ITGB2, ITGBL1, ITM2A, ITPRIPL1, ITPRIPL2, JAK1, JAKMIP2, JPH1, JPH2, JUN, KATNAL2, KAZN, KBTBD7, KCNAB3, KCNE4, KCNH2, KCNMA1, KCNN1, KCNN4, KDM7A, KDSR, KIAA0040, KIAA0319, KIAA1549, KIAA1549L, KIAA1755, KIF1A, KIRREL3, KITLG, KLHL13, KMO, KRT34, KRT7, KRT8, KRT81, KRT86, L1CAM, L3MBTL1, L3MBTL3, LACTB, LAMA1, LAMC1, LASP1, LAYN, LBH, LCP1, LDB2, LDHC, LFNG, LGALS3, LGR5, LIF, LINGO1, LINGO2, LIPI, LMF1, LMO3, LMOD1, LMX1B, LONRF1, LOXHD1, LOXL1, LOXL2, LPAR3, LPIN3, LRAT, LRATD2, LRFN5, LRIG1, LRP1B, LRP4, LRRC10B, LRRC4C, LRRC61, LRRC8B, LRRK2, LSAMP, LTBP4, LURAP1L, LUZP2, LYPD6, LZTFL1, MAB21L1, MAFB, MAMDC2, MAML2, MAMLD1, MANSC1, MAP1LC3C, MAP2K3, MAP2K6, MAP3K1, MAP3K14, MAP3K21, MAP3K7CL, MAPK10, MAPT, MARCHF3, MARCHF4, MATN2, MB21D2, MBNL2, MBNL3, MCOLN2, MDFI, MDH2, ME3, MEIS1, MEIS2, MERTK, MEST, MET, METTL24, MFAP4, MGAT4A, MGAT5B, MGLL, MGST1, MICAL2, MICALL2, MID1, MLC1, MLLT3, MLPH, MME, MMP12, MMP16, MMP19, MMP3, MOB3C, MOSPD1, MOXD1, MPP4, MREG, MRPL23, MRPL33, MS4A8, MSRB3, MT1E, MT2A, MTARC2, MTCL1, MTSS1, MVB12B, MVP, MX1, MX2, MYCBPAP, MYH9, MYL12A, MYL9, MYLK, MYO18A, MYO1D, MYO1E, MYO5B, MYO7B, MYOF, MYOM2, NAALAD2, NALCN, NALF2, NAP1L3, NAV2, NAV3, NBL1, NCEH1, NCKAP1L, NCKAP5, NDC80, NDN, NDNF, NDRG1, NDST4, NEDD4, NEDD9, NEK7, NELL2, NEO1, NETO1, NEURL1, NEXMIF, NEXN, NF2, NFE2L3, NFKBIZ, NGF, NGFR, NHLRC1, NHSL2, NIBAN2, NID1, NKX2-3, NLGN4X, NLK, NLRC5, NLRP1, NLRP3, NMNAT2, NMNAT3, NNMT, NOG, NOL4, NOS1, NOTCH2, NOTCH3, NPL, NPNT, NPR3, NPTX2, NPY1R, NR0B1, NR1D2, NR3C1, NR6A1, NRIP1, NRIP3, NRP2, NRXN3, NT5E, NTN4, NTNG1, NTRK3, NTS, NUAK1, NUAK2, NUDT11, NUDT16, NXPH2, OAS2, OAT, OBSCN, OCIAD2, OGFRL1, OLFM1, OLFM2, OLFM3, OLFML2B, OLR1, OR2W3, OSBPL10, OSMR, OXTR, P2RY1, P2RY6, PABPC5, PADI2, PALS1, PAM, PAMR1, PAPSS2, PAQR5, PARD3B, PARM1, PARP14, PARP9, PARVA, PAX3, PAX7, PBLD, PCDH10, PCDH11X, PCDH11Y, PCDH8, PCDHA11, PCDHA2, PCDHA3, PCDHA4, PCDHGA7, PCGF5, PCNX2, PCSK1N, PCSK2, PCSK6, PCYT1B, PDCD1LG2, PDE1A, PDE1B, PDE1C, PDE9A, PDGFRL, PDLIM1, PDLIM2, PDSS1, PER1, PGLYRP2, PHF11, PHGDH, PHLDA1, PHLDB1, PHLDB2, PHOSPHO1, PHTF1, PICALM, PIK3CD, PIK3CG, PINLYP, PIR, PITPNC1, PITPNM3, PKIA, PKP1, PLA2G15, PLA2G3, PLA2G6, PLAAT1, PLAAT4, PLAC8, PLAG1, PLAT, PLAU, PLCB1, PLCB4, PLCD3, PLCH1, PLCL2, PLCXD3, PLD1, PLEK2, PLEKHA6, PLIN2, PLIN3, PLK2, PLOD2, PLPP3, PLTP, PLXDC2, PLXNA2, PML, PMP22, POTEF, POU3F1, PPARG, PPFIA2, PPFIA3, PPFIBP2, PPIL6, PPM1L, PPM1N, PPP1R1A, PPP1R3F, PPP2R2B, PPP2R3A, PRAC1, PRDM1, PRICKLE2, PRKAG2, PRKAR2B, PRKCB, PRKCE, PRKG1, PRLR, PRMT2IP, PRR16, PRRX2, PRSS23, PRTFDC1, PRUNE2, PRXL2A, PSAT1, PSG1, PSG11, PSG2, PSG4, PSG5, PSG6, PSG9, PSTPIP1, PTGER2, PTGER3, PTH2R, PTPN13, PTPN21, PTPN5, PTPN7, PTPRB, PTPRG, PTPRH, PTPRJ, PTPRQ, PTPRR, PWWP2B, PXDC1, PYGL, QRFPR, QSER1, QSOX1, RAB12, RAB31, RAB32, RAB33A, RAB3B, RAB40A, RAB5A, RAB8B, RAC2, RADIL, RADX, RAI14, RAMP1, RANBP17, RAP1GAP, RAPH1, RASGEF1B, RASGRF1, RASL11B, RASSF4, RBM11, RBM20, RBM24, RBMS3, RBPMS, RCAN1, RCN1, RCOR1, RELT, RFTN1, RFTN2, RGL1, RGL3, RGMB, RGS16, RGS2, RGS7, RHOBTB3, RHOH, RHOU, RIC1, RIMBP2, RIN2, RIPK4, RIPOR2, RIPOR3, RNASEH2B, RNASET2, RND3, RNF144A, RNF182, ROBO2, ROBO4, RPS6KL1, RRAS2, RTN4R, RUNX1, RUNX2, RUNX3, S100A10, S100A16, S100A2, S100A3, S100A5, S100A6, S1PR1, SAMD12, SAMD3, SAMD4A, SAMD9, SAMD9L, SAV1, SCHIP1, SCN1A, SCN2A, SCN8A, SCNN1G, SCRN1, SDC2, SDC4, SDCBP2, SDSL, SEL1L3, SELENOP, SELPLG, SEMA3B, SEMA5A, SEMA6A, SEMA7A, SEPTIN5, SERPINB1, SERPINB2, SERPINB7, SERPINB8, SERPINE1, SERPINH1, SERPINI1, SERTM1, SFMBT1, SGMS2, SGPP1, SH2D2A, SH2D4A, SH3BP4, SH3RF1, SH3TC2, SHROOM1, SIPA1L2, SLAIN1, SLC16A10, SLC16A3, SLC19A3, SLC1A1, SLC1A4, SLC22A4, SLC24A3, SLC25A21, SLC25A24, SLC27A5, SLC28A3, SLC29A2, SLC2A10, SLC35D2, SLC35F1, SLC39A8, SLC41A2, SLC44A3, SLC47A1, SLC4A3, SLC6A15, SLC6A17, SLC6A9, SLC7A3, SLC7A8, SLC8A1, SLC9A4, SLC9A7, SLC9D1, SLCO5A1, SLFN5, SLIT3, SLITRK3, SLITRK5, SLX9, SMAD3, SMAD9, SMARCD2, SMIM10, SMS, SMURF2, SNCA, SNTG2, SNX33, SOCS3, SORBS1, SORD, SORL1, SOSTDC1, SOX2, SOX4, SOX6, SOX8, SP100, SP140L, SPARC, SPART, SPATA13, SPATA22, SPATA6L, SPDL1, SPEF2, SPEG, SPOCD1, SPOCK1, SPON1, SPTBN4, SPTLC2, SPTLC3, SRD5A3, SRPX2, SSH3, STARD13, STEAP1, STEAP2, STK10, STK33, STMN4, STX11, STX3, STXBP6, SUGCT, SUOX, SV2B, SVIL, SWAP70, SYBU, SYCE1, SYN1, SYNC, SYNPR, SYT16, SYTL2, SYTL3, SYTL4, TACC2, TAFA5, TAGLN, TAGLN2, TBC1D12, TBC1D2, TBC1D23, TBCD, TBX15, TCAF2, TCF12, TCF4, TENM1, TENM3, TENT5B, TFAP2C, TGFB1, TGFB1I1, TGFB2, TGFBI, TGFBR2, THBS1, THRB, THSD1, THSD4, TINCR, TJP1, TJP2, TLE4, TLR4, TLR5, TM7SF2, TMC3, TMEFF2, TMEM114, TMEM117, TMEM123, TMEM170B, TMEM200A, TMEM229A, TMEM268, TMEM37, TMEM40, TMEM47, TMEM52B, TMEM74, TMSB10, TMSB4X, TMTC4, TNC, TNFAIP2, TNFAIP6, TNFRSF9, TNFSF13B, TNIK, TNS1, TNS3, TOM1L2, TOX3, TPD52L1, TPM1, TPMT, TPTE2, TRABD2A, TRAF1, TRAF3IP2, TRAF3IP3, TRIB1, TRIB2, TRIM22, TRIM58, TRIM6, TRIO, TRMT9B, TRPM4, TRPV3, TSC22D3, TSPAN1, TSPAN11, TSPAN13, TSPYL4, TTC13, TTPA, TUBA4A, TUFT1, TWIST2, TXK, UAP1, UBA7, UBASH3B, UGCG, UGT3A2, UGT8, ULBP1, UPP1, USP2, USP48, UTS2, UTS2B, VAMP5, VAT1L, VAX1, VCL, VEGFC, VEPH1, VIT, VSIR, VWCE, VXN, WASF1, WDR17, WFDC3, WIPF3, WNK3, WNT10B, WNT5B, WNT7B, XAF1, XKR4, YIPF5, ZBTB16, ZBTB38, ZC3H13, ZDHHC2, ZFYVE28, ZIC1, ZIC4, ZMAT4, ZNF229, ZNF25, ZNF334, ZNF365, ZNF385A, ZNF423, ZNF462, ZNF532, ZNF699, ZNF703, ZNF704, ZNF786, ZP1, ZP3

Column: 11658_2025_792_MOESM12_ESM.xlsx-upATAC_upRNA-Supplementary_Table_11_ATAC-_and_RNA-Seq_data
Genes (680): ABCC2, ABCC9, ABCG2, ABHD4, ABLIM3, ACOT9, ACOX2, ACSL5, ACTC1, ACTN1, ADAM12, ADAM19, ADAM33, ADAM9, ADAMTS12, ADAMTS16, ADAMTS2, ADAMTS6, ADAMTSL1, ADGRG1, ADGRG6, ADORA2B, ADRB2, ADTRP, AFAP1, AFAP1L1, AFAP1L2, AFF3, AFP, AHNAK, AHR, AIFM2, AJUBA, ALCAM, ALDH3B1, ALOX5AP, ALPK2, AMIGO2, AMOTL2, ANKRD1, ANKRD13A, ANLN, ANXA10, ANXA2, ANXA3, ANXA8L1, AOPEP, AOX1, AP1M2, APBB1IP, APOBEC3G, ARAP2, ARAP3, ARHGAP10, ARHGAP22, ARHGAP26, ARHGAP29, ARHGAP42, ARHGEF28, ARL4C, ARNT2, ARSD, ARSI, ARSJ, ARSL, ASL, ATP1B1, ATP2B1, ATP6V0A4, ATXN1, AXL, B4GALT6, BCAR1, BCAR3, BCL11A, BDNF, BEX1, BICC1, BIN1, BMAL1, BMAL2, BMP4, BNC1, C10orf67, C11orf68, C12orf75, C2CD3, C3orf52, C4BPB, C6orf132, C7orf57, CA12, CADM3, CAMK2D, CAPN5, CAPSL, CARD10, CARD19, CAVIN1, CAVIN2, CCBE1, CCDC148, CCDC200, CCDC80, CCDC89, CCL2, CCN1, CCN2, CCNB3, CD14, CD163L1, CD2AP, CD34, CD44, CD55, CD58, CD59, CDA, CDC42EP1, CDC42EP3, CDC50A, CDCP1, CDH13, CDH2, CDK6, CELSR1, CEMIP2, CFAP251, CHIC2, CHST2, CLCF1, CLU, CMTM6, CMTM7, CNEP1R1, CNN1, COL12A1, COL18A1, COL3A1, COL4A5, COL4A6, COL6A2, COL7A1, COL8A1, COTL1, CPA3, CPA4, CPM, CPPED1, CPQ, CREB3L1, CREB5, CREBRF, CRHBP, CRIM1, CRISPLD2, CRYBG1, CRYBG2, CSF1, CSPG4, CTSC, CUL4B, CXCL1, CXCL3, CXCL8, CYP11A1, DAAM1, DAB2, DCBLD2, DDX60, DDX60L, DENND5B, DGKB, DIO2, DIPK1A, DIRAS3, DKK1, DKK3, DMD, DMKN, DMRTA1, DNAH5, DNAJC15, DOCK2, DOCK5, DPYD, DRAM1, DSG2, DST, DUSP10, DUSP14, DUSP4, DYSF, EDA2R, EDN1, EFEMP1, EFNB2, EGFR, EHD1, EHD2, ELAPOR1, ELL2, EMP1, EN1, ENC1, EOGT, EPB41L4B, EPG5, EPHA2, ERAP2, ERBIN, ERGIC1, ESM1, ETS1, ETV4, EVA1A, F11R, F2RL1, FAM3C, FBN1, FBN2, FBXL14, FBXL7, FCHO2, FCMR, FEM1C, FERMT2, FGF1, FGF2, FGF5, FHDC1, FHL2, FIBCD1, FILIP1L, FJX1, FLNB, FLNC, FLT1, FMN1, FMN2, FN1, FNDC3B, FOSL1, FOSL2, FOXG1, FRMD4A, FRMD6, FST, FSTL1, GAB2, GADD45B, GALNT1, GALNT16, GALNT18, GATA6, GBE1, GBP3, GCNT1, GFRA1, GLIPR1, GLIS1, GLIS3, GLRB, GNAI1, GNG12, GPC1, GPNMB, GPR158, GPRC5A, GRAMD2B, GREM1, GRIK4, GSDME, GSG1, GUCY1A2, HBEGF, HDX, HEG1, HEXB, HIVEP2, HLA-B, HLX, HOXA1, HOXA3, HRCT1, HRH1, HTR1D, HTRA1, IFI44, IFIT2, IGF2BP2, IGFBP3, IGFBP7, IL12A, IL15, IL1B, IL1R1, IL1RAPL1, IL4I1, IL4R, IL6, IL6R, IL7R, INPP4B, INSYN2B, IQGAP1, IQSEC2, IRF1, ITGA3, ITGA6, ITGBL1, ITPRIPL2, JPH2, JUN, KAZN, KCNMA1, KCNN4, KIAA1549, KIAA1549L, KIAA1755, KIRREL3, KITLG, KRT34, KRT7, KRT8, KRT81, KRT86, L1CAM, LACTB, LAMA1, LAMC1, LASP1, LAYN, LDHC, LFNG, LGALS3, LIF, LMOD1, LOXL1, LOXL2, LURAP1L, LUZP2, LYPD6, LZTFL1, MAMDC2, MAMLD1, MAP1LC3C, MAP2K3, MAP3K1, MAP3K7CL, MARCHF3, MARCHF4, MATN2, MB21D2, MBNL2, ME3, MEIS2, MEST, MET, MGAT5B, MGLL, MICAL2, MID1, MLPH, MME, MMP12, MMP16, MMP19, MMP3, MOB3C, MOXD1, MRPL33, MT1E, MT2A, MTARC2, MTCL1, MVP, MX1, MX2, MYH9, MYL12A, MYL9, MYLK, MYO18A, MYO1E, MYO5B, MYO7B, MYOF, NAV2, NAV3, NBL1, NCEH1, NDRG1, NEDD4, NEDD9, NEK7, NEXN, NFE2L3, NFKBIZ, NGF, NHSL2, NIBAN2, NID1, NLK, NLRC5, NLRP1, NLRP3, NMNAT2, NNMT, NOG, NOTCH2, NPR3, NR1D2, NR3C1, NRIP3, NRP2, NRXN3, NT5E, NTRK3, NUAK1, NUAK2, NUDT16, OAS2, OCIAD2, OGFRL1, OLFML2B, OLR1, OR2W3, OSBPL10, OSMR, OXTR, P2RY6, PALS1, PAM, PAMR1, PAPSS2, PARD3B, PARP14, PARP9, PARVA, PCNX2, PDCD1LG2, PDE1C, PDLIM1, PDLIM2, PHF11, PHLDA1, PHLDB2, PIK3CD, PITPNM3, PLA2G15, PLAAT4, PLAC8, PLAT, PLAU, PLCB4, PLCD3, PLCL2, PLD1, PLEK2, PLIN2, PLIN3, PLK2, PLOD2, PLPP3, PLXNA2, PML, PMP22, POTEF, PPARG, PPFIBP2, PPP2R2B, PPP2R3A, PRDM1, PRICKLE2, PRKAG2, PRKCE, PRKG1, PRLR, PRR16, PRSS23, PRUNE2, PSG1, PSG11, PSG2, PSG4, PSG5, PSG6, PSG9, PTGER2, PTH2R, PTPN21, PTPRB, PTPRG, PTPRH, PTPRJ, PTPRQ, PTPRR, PXDC1, PYGL, QSOX1, RAB12, RAB31, RAB40A, RAB5A, RAC2, RAI14, RANBP17, RASGRF1, RASSF4, RBM24, RBMS3, RBPMS, RCAN1, RCN1, RELT, RFTN1, RGL3, RGMB, RGS7, RHOBTB3, RIC1, RIN2, RIPOR2, RND3, ROBO4, RPS6KL1, RRAS2, RUNX1, RUNX2, S100A10, S100A16, S100A2, S100A3, S100A5, S100A6, S1PR1, SAMD12, SAMD3, SAMD4A, SAMD9, SAMD9L, SAV1, SCHIP1, SCRN1, SDC2, SDC4, SDSL, SEMA3B, SEMA5A, SEMA7A, SERPINB1, SERPINB2, SERPINB7, SERPINB8, SERPINE1, SERPINH1, SFMBT1, SGMS2, SGPP1, SH2D4A, SH3BP4, SH3RF1, SH3TC2, SHROOM1, SIPA1L2, SLC28A3, SLC2A10, SLC35D2, SLC41A2, SLC44A3, SLC4A3, SLC6A17, SLC8A1, SLC9A4, SLC9A7, SLFN5, SLIT3, SMAD3, SMIM10, SMS, SMURF2, SNX33, SOCS3, SORL1, SP100, SP140L, SPARC, SPATA22, SPDL1, SPEF2, SPEG, SPOCD1, SPOCK1, SPON1, SPTLC2, SPTLC3, SRPX2, SSH3, STK10, STX3, STXBP6, SUOX, SYCE1, SYNC, SYT16, SYTL2, SYTL3, SYTL4, TACC2, TAGLN, TAGLN2, TBC1D2, TBC1D23, TBX15, TCAF2, TENM3, TENT5B, TFAP2C, TGFB1I1, TGFBI, TGFBR2, THBS1, THRB, THSD1, THSD4, TJP1, TJP2, TLE4, TLR4, TMC3, TMEM123, TMEM200A, TMEM40, TMEM52B, TMSB10, TMSB4X, TNC, TNFRSF9, TNIK, TNS3, TOM1L2, TPM1, TPMT, TRABD2A, TRAF1, TRAF3IP2, TRIM22, TRIM58, TRIM6, TRIO, TRPV3, TSPAN1, TSPYL4, TUFT1, TWIST2, UAP1, UBA7, UBASH3B, UPP1, VAMP5, VAT1L, VCL, VEGFC, VEPH1, VSIR, VXN, WFDC3, WNT5B, WNT7B, XAF1, YIPF5, ZBTB38, ZIC1, ZIC4, ZNF334, ZNF365, ZNF462, ZNF699, ZP1

Column: 11658_2025_792_MOESM12_ESM.xlsx-upATAC_downRNA-Supplementary_Table_11_ATAC-_and_RNA-Seq_data
Genes (140): ABLIM1, ADAM22, ADRA1D, AKAP7, ANK2, ANKRD24, ARHGAP20, ARHGAP31, ASIC2, ASPSCR1, BCL11B, BCL2, BMP6, BMP7, C1QL3, C3orf70, CACHD1, CACNB2, CALCB, CBX4, CCDC171, CCDC88C, CCND2, CEP112, CES3, CHCHD7, CLCA1, CNNM1, COL24A1, COLGALT2, CPNE4, CPNE7, CYP26B1, DAB1, DIRAS1, DIXDC1, DLK1, DYNC1I1, EDNRA, EFCAB13, EFNB1, ELN, ENPEP, ENPP3, EPHB3, FAM110A, FAT4, FH, FLI1, FLT4, FZD1, GADL1, GAL, GAS1, GDF10, GDF6, GRK5, GSR, GUCY1A1, HAP1, HMCN1, HNF4G, HOXD10, HOXD9, ISL1, ISM2, JPH1, KIAA0319, L3MBTL3, LBH, LDB2, LGR5, LMX1B, LPAR3, LPIN3, LRIG1, LRP4, LRRC61, LSAMP, MAB21L1, MAP2K6, MCOLN2, MVB12B, MYO1D, MYOM2, NAALAD2, NHLRC1, NKX2-3, NMNAT3, NOL4, NOS1, NPNT, NR6A1, PAX3, PDE1A, PHTF1, PLA2G6, PLAAT1, PLCB1, PLCXD3, PPIL6, PRMT2IP, PRTFDC1, PTPN5, RAMP1, RHOU, RIPOR3, RNF182, RUNX3, SCNN1G, SDCBP2, SEL1L3, SEMA6A, SLC19A3, SLC29A2, SLC47A1, SLC6A9, SLITRK3, SLITRK5, SOX4, STEAP2, SUGCT, SYBU, TGFB1, TMEM117, TMEM170B, TMEM268, TPD52L1, TRIB1, TUBA4A, UGT8, USP2, USP48, UTS2, UTS2B, VWCE, WASF1, ZFYVE28, ZNF25, ZP3

Column: 11658_2025_792_MOESM12_ESM.xlsx-downATAC_upRNA-Supplementary_Table_11_ATAC-_and_RNA-Seq_data
Genes (71): ABI3BP, AHRR, AKT3, ALDH1A3, ANXA1, APOL1, APOL6, AUTS2, BGN, CALU, CCDC85A, CDC42, CLIP1, CLIP4, CPD, CTNNAL1, DCLK1, DDAH1, DLG1, EPAS1, FAM114A1, GAS6, GPR176, GRHL1, GRPR, HLA-C, IFI44L, IL13RA1, INPP1, MAML2, MAP3K14, MAP3K21, MICALL2, MOSPD1, MPP4, MSRB3, NALCN, NDC80, NF2, NRIP1, NTN4, OAT, PBLD, PCGF5, PDGFRL, PHLDB1, PICALM, PLEKHA6, QSER1, RAB32, RAB3B, RAB8B, RAPH1, SCN8A, SELPLG, SLC16A3, SLC22A4, SLC25A24, SLC9D1, SORBS1, STK33, STX11, SWAP70, TBC1D12, TGFB2, TNFAIP2, TTPA, TXK, UGCG, VIT, ZDHHC2

Column: 11658_2025_792_MOESM12_ESM.xlsx-downATAC_downRNA-Supplementary_Table_11_ATAC-_and_RNA-Seq_data
Genes (386): ABLIM2, ACOT11, ACP3, ACSS1, ACTN2, ADGRA1, ADGRA2, ADGRB3, ADGRE2, ADGRG2, ADGRG7, ADGRV1, ADRB1, AHSG, AK7, ALDH1A1, ALX1, AMBN, AMER2, ANKRD44, ANKRD6, ANKRD7, ANO5, APCDD1, APELA, APLP1, APOD, APOH, ARHGAP19, ARHGAP4, ARHGEF6, ARK2C, ARPP21, ATG9B, ATP1A1, BAHCC1, BARHL2, BARX1, BAZ2B, BCAS1, BCHE, BCOR, BEND5, BMP2, BMPR1B, C22orf15, C5, CA11, CACNA1G, CACNA2D1, CADPS2, CALCRL, CALHM2, CAMK1D, CCND1, CD109, CD247, CD248, CDH23, CDH7, CDH8, CDKL2, CENPVL3, CFAP221, CFAP46, CFH, CHN2, CKB, CLEC11A, CLSTN2, CLVS2, CLYBL, CNTN1, CNTN4, CNTNAP2, COL25A1, CPB2, CPVL, CRABP1, CRACD, CRMP1, CSMD3, CSRNP3, CTTNBP2, CUX2, CXXC4, CYRIA, DBP, DCN, DEF6, DKK2, DLG2, DLGAP1, DNAH10, DNAJC12, DNMT3A, DOK6, DPYSL5, DUSP26, EBF3, EBPL, EDA, EFNA3, ELAPOR2, EPDR1, EPHA7, EPHX4, EYA1, FADS2, FBXO15, FDX1, FEV, FGF13, FGF14, FNBP1, FOXO1, FOXP2, FREM1, FTCDNL1, GATA4, GDNF, GFRA2, GLB1L2, GLG1, GNA14, GPR174, GRAMD1B, GRB14, GRP, GYG2, HES1, HOOK1, HOXD13, HPDL, HPGD, HS3ST4, HS6ST2, IGF2BP1, IGFBP2, ITGB2, ITM2A, ITPRIPL1, JAK1, JAKMIP2, KATNAL2, KBTBD7, KCNAB3, KCNE4, KCNH2, KCNN1, KDM7A, KDSR, KIAA0040, KIF1A, KLHL13, KMO, L3MBTL1, LCP1, LINGO1, LINGO2, LIPI, LMF1, LMO3, LONRF1, LOXHD1, LRAT, LRATD2, LRFN5, LRP1B, LRRC10B, LRRC4C, LRRC8B, LRRK2, LTBP4, MAFB, MANSC1, MAPK10, MAPT, MBNL3, MDFI, MDH2, MEIS1, MERTK, METTL24, MFAP4, MGAT4A, MGST1, MLC1, MLLT3, MREG, MRPL23, MS4A8, MTSS1, MYCBPAP, NALF2, NAP1L3, NCKAP1L, NCKAP5, NDN, NDNF, NDST4, NELL2, NEO1, NETO1, NEURL1, NEXMIF, NGFR, NLGN4X, NOTCH3, NPL, NPTX2, NPY1R, NR0B1, NTNG1, NTS, NUDT11, NXPH2, OBSCN, OLFM1, OLFM2, OLFM3, P2RY1, PABPC5, PADI2, PAQR5, PARM1, PAX7, PCDH10, PCDH11X, PCDH11Y, PCDH8, PCDHA11, PCDHA2, PCDHA3, PCDHA4, PCDHGA7, PCSK1N, PCSK2, PCSK6, PCYT1B, PDE1B, PDE9A, PDSS1, PER1, PGLYRP2, PHGDH, PHOSPHO1, PIK3CG, PINLYP, PIR, PITPNC1, PKIA, PKP1, PLA2G3, PLAG1, PLCH1, PLTP, PLXDC2, POU3F1, PPFIA2, PPFIA3, PPM1L, PPM1N, PPP1R1A, PPP1R3F, PRAC1, PRKAR2B, PRKCB, PRRX2, PRXL2A, PSAT1, PSTPIP1, PTGER3, PTPN13, PTPN7, PWWP2B, QRFPR, RAB33A, RADIL, RADX, RAP1GAP, RASGEF1B, RASL11B, RBM11, RBM20, RCOR1, RFTN2, RGL1, RGS16, RGS2, RHOH, RIMBP2, RIPK4, RNASEH2B, RNASET2, RNF144A, ROBO2, RTN4R, SCN1A, SCN2A, SELENOP, SEPTIN5, SERPINI1, SERTM1, SH2D2A, SLAIN1, SLC16A10, SLC1A1, SLC1A4, SLC24A3, SLC25A21, SLC27A5, SLC35F1, SLC39A8, SLC6A15, SLC7A3, SLC7A8, SLCO5A1, SLX9, SMAD9, SMARCD2, SNCA, SNTG2, SORD, SOSTDC1, SOX2, SOX6, SOX8, SPART, SPATA13, SPATA6L, SPTBN4, SRD5A3, STARD13, STEAP1, STMN4, SV2B, SVIL, SYN1, SYNPR, TAFA5, TBCD, TCF12, TCF4, TENM1, TINCR, TLR5, TM7SF2, TMEFF2, TMEM114, TMEM229A, TMEM37, TMEM47, TMEM74, TMTC4, TNFAIP6, TNFSF13B, TNS1, TOX3, TPTE2, TRAF3IP3, TRIB2, TRMT9B, TRPM4, TSC22D3, TSPAN11, TSPAN13, TTC13, UGT3A2, ULBP1, VAX1, WDR17, WIPF3, WNK3, WNT10B, XKR4, ZBTB16, ZC3H13, ZMAT4, ZNF229, ZNF385A, ZNF423, ZNF532, ZNF703, ZNF704, ZNF786

Column: 11658_2025_792_MOESM13_ESM.xlsx-Overlap-Unnamed_1
Genes (726): ABLIM1, ABLIM2, ACOT11, ACP3, ACSS1, ACTN2, ADAM22, ADAMTS4, ADD2, ADGRA1, ADGRA2, ADGRB3, ADGRE2, ADGRG2, ADGRG7, ADGRL1, ADGRV1, ADRA1D, ADRB1, AFMID, AHSG, AK7, AKAP7, ALDH1A1, ALX1, AMBN, AMER2, ANK2, ANKLE1, ANKRD24, ANKRD44, ANKRD6, ANKRD7, ANO5, AP4B1, APCDD1, APELA, APLP1, APOD, APOH, ARHGAP19, ARHGAP20, ARHGAP31, ARHGAP4, ARHGEF6, ARK2C, ARPP21, ASGR1, ASIC2, ASPSCR1, ASS1, ATG9B, ATP1A1, ATP1B2, ATP2B3, B3GALT1, B4GALNT4, BAHCC1, BARHL2, BARX1, BAZ2B, BCAS1, BCHE, BCL11B, BCL2, BCOR, BDH1, BEND5, BEX4, BMP2, BMP6, BMP7, BMPR1B, BOLA1, C1QL3, C22orf15, C3orf70, C5, CA11, CACHD1, CACNA1G, CACNA2D1, CACNB2, CACNG8, CADPS2, CALCB, CALCRL, CALHM2, CAMK1D, CAMKV, CBX4, CBY3, CCDC106, CCDC171, CCDC181, CCDC184, CCDC74A, CCDC88C, CCND1, CCND2, CD109, CD247, CD248, CD79A, CD99, CDH23, CDH7, CDH8, CDKL2, CDO1, CENPVL3, CEP112, CES1, CES3, CFAP221, CFAP46, CFH, CGREF1, CHAC1, CHCHD10, CHCHD7, CHN2, CIART, CKB, CLCA1, CLDN5, CLEC11A, CLSTN2, CLVS2, CLYBL, CNNM1, CNTN1, CNTN4, CNTNAP2, COL24A1, COL25A1, COLGALT2, COQ8B, CPB2, CPNE4, CPNE7, CPVL, CRABP1, CRACD, CRACR2B, CRIP2, CRLF1, CRMP1, CSMD3, CSPG5, CSRNP3, CTTNBP2, CUX2, CXXC4, CYP26B1, CYP2J2, CYP4F22, CYRIA, DAB1, DBP, DCN, DEF6, DENND2C, DIPK1B, DIRAS1, DIXDC1, DKK2, DLG2, DLGAP1, DLK1, DNAH10, DNAJC12, DNMT3A, DOC2B, DOK1, DOK6, DPP7, DPYSL5, DTX3, DUS1L, DUSP26, DYNC1I1, E2F2, E2F5, E2F6, EAF2, EBF3, EBPL, ECE2, EDA, EDNRA, EFCAB13, EFNA3, EFNB1, EGFL7, ELAPOR2, ELN, ENPEP, ENPP3, ENTREP3, EPDR1, EPHA7, EPHB3, EPHX2, EPHX4, ERFE, ETNPPL, EYA1, FAAH, FADS1, FADS2, FAM110A, FAM86B1, FASN, FAT4, FBXO15, FCGRT, FDX1, FEV, FEZF1, FGF13, FGF14, FGFR4, FH, FLAD1, FLI1, FLT4, FNBP1, FOXO1, FOXP2, FREM1, FRG2, FTCDNL1, FZD1, FZD3, GABBR1, GADD45GIP1, GADL1, GAL, GALNT17, GAS1, GATA4, GATM, GDF10, GDF6, GDNF, GDPD1, GFRA2, GLB1L2, GLB1L3, GLCCI1, GLG1, GNA14, GPR174, GPR63, GPX7, GRAMD1B, GRB14, GRK5, GRP, GSR, GSTM2, GUCY1A1, GYG2, H1-10, HAND2, HAP1, HBQ1, HCLS1, HDGFL2, HES1, HES6, HIGD2AP2, HMCN1, HMGN5, HNF4G, HOOK1, HOXB13, HOXD10, HOXD13, HOXD9, HPDL, HPGD, HS3ST4, HS6ST2, HSD11B1L, HSD11B2, HSD17B8, HTATSF1, ID3, IGF2BP1, IGFBP2, INKA1, ISL1, ISM2, ITGB2, ITM2A, ITPRIPL1, JAG2, JAK1, JAKMIP2, JHY, JPH1, JTB, KATNAL2, KBTBD11, KBTBD7, KCNAB3, KCNE4, KCNH2, KCNN1, KDM7A, KDSR, KHK, KIAA0040, KIAA0319, KIF1A, KLHL13, KLRG1, KMO, KRTAP12-2, L3MBTL1, L3MBTL3, LBH, LCP1, LDB2, LGR5, LIMD2, LINGO1, LINGO2, LIPI, LIPT2, LKAAEAR1, LMF1, LMO3, LMX1B, LONRF1, LOXHD1, LPAR2, LPAR3, LPIN3, LRAT, LRATD2, LRFN5, LRIG1, LRP1B, LRP4, LRRC10B, LRRC37A3, LRRC45, LRRC4C, LRRC61, LRRC8B, LRRK2, LSAMP, LTBP4, MAB21L1, MAFB, MANSC1, MAP2K6, MAPK10, MAPT, MAST1, MATCAP1, MBD3L3, MBNL3, MCOLN2, MDFI, MDH2, MEIOB, MEIS1, MERTK, METTL24, MFAP4, MGAT4A, MGST1, MLC1, MLLT3, MREG, MRPL23, MS4A8, MTSS1, MVB12B, MYCBPAP, MYO1D, MYOM2, NAALAD2, NALF2, NAP1L3, NAPRT, NCKAP1L, NCKAP5, NDN, NDNF, NDST4, NDUFB10, NELL2, NEO1, NETO1, NEURL1, NEXMIF, NGFR, NHLRC1, NKX2-3, NKX6-1, NLGN4X, NME4, NMNAT3, NOL4, NOS1, NOTCH3, NPL, NPNT, NPTX2, NPTXR, NPY1R, NPY5R, NR0B1, NR2F6, NR6A1, NTHL1, NTNG1, NTS, NUDT10, NUDT11, NUDT17, NUP62CL, NXPH2, NXPH4, OBSCN, OGDHL, OLFM1, OLFM2, OLFM3, OPLAH, OXLD1, P2RX5, P2RY1, PABPC5, PADI2, PAQR5, PARM1, PAX3, PAX7, PCDH10, PCDH11X, PCDH11Y, PCDH8, PCDHA11, PCDHA12, PCDHA2, PCDHA3, PCDHA4, PCDHAC2, PCDHGA7, PCSK1N, PCSK2, PCSK6, PCYT1B, PCYT2, PDE1A, PDE1B, PDE3B, PDE6B, PDE9A, PDF, PDSS1, PENK, PER1, PEX11A, PEX6, PEX7, PGLYRP2, PHGDH, PHOSPHO1, PHTF1, PIK3CG, PINLYP, PIR, PITPNC1, PKIA, PKP1, PLA2G3, PLA2G6, PLAAT1, PLAG1, PLCB1, PLCH1, PLCXD3, PLTP, PLXDC2, PNMA3, PODXL2, POU3F1, POU4F1, PPFIA2, PPFIA3, PPIL6, PPM1L, PPM1N, PPP1R1A, PPP1R3F, PRAC1, PRKAR2B, PRKCB, PRMT2IP, PROSER1, PRRT4, PRRX2, PRSS35, PRTFDC1, PRXL2A, PSAT1, PSPH, PSTPIP1, PTGER3, PTPN13, PTPN5, PTPN7, PWWP2B, QRFPR, RAB33A, RAB39B, RAB3A, RAB5IF, RAC3, RADIL, RADX, RAMP1, RAP1GAP, RASGEF1B, RASL10B, RASL11B, RAVER2, RAX, RBM11, RBM20, RBP1, RCOR1, REEP6, RENBP, RFTN2, RGL1, RGS14, RGS16, RGS2, RHOH, RHOU, RIMBP2, RIPK4, RIPOR3, RNASEH2B, RNASET2, RND2, RNF144A, RNF175, RNF182, RNF44, ROBO2, RPP25, RPS2, RRAGD, RTN4R, RUNX3, SCN1A, SCN2A, SCNN1G, SDCBP2, SEL1L3, SELENOP, SEMA6A, SEPTIN3, SEPTIN5, SERPINI1, SERTM1, SH2D2A, SHISA7, SIX3, SLAIN1, SLC16A10, SLC16A11, SLC19A2, SLC19A3, SLC1A1, SLC1A4, SLC24A3, SLC25A21, SLC27A5, SLC29A2, SLC35F1, SLC39A4, SLC39A8, SLC47A1, SLC68A1, SLC6A15, SLC6A9, SLC7A3, SLC7A8, SLCO5A1, SLITRK3, SLITRK5, SLX9, SMAD9, SMARCD2, SMARCD3, SNCA, SNTG2, SORD, SOSTDC1, SOX2, SOX4, SOX6, SOX8, SPART, SPATA13, SPATA6L, SPDYE2, SPTBN2, SPTBN4, SQLE, SRD5A3, STARD13, STEAP1, STEAP2, STMN3, STMN4, SUGCT, SV2B, SVIL, SYBU, SYN1, SYNPR, TAFA5, TARBP2, TBC1D30, TBCD, TBKBP1, TCERG1L, TCF12, TCF4, TENM1, TESC, TGFB1, TGFB3, TIMM29, TINCR, TLR5, TM7SF2, TMEFF2, TMEM114, TMEM117, TMEM150C, TMEM160, TMEM170B, TMEM229A, TMEM268, TMEM37, TMEM47, TMEM52, TMEM74, TMT1A, TMTC4, TNFAIP6, TNFSF13B, TNS1, TOX3, TPD52L1, TPTE2, TRAF3IP3, TRIB1, TRIB2, TRIM46, TRIM65, TRMT9B, TRPM4, TSC22D3, TSPAN11, TSPAN13, TSPEAR, TTC13, TTYH2, TUBA4A, TUBB4A, TYSND1, UGT3A2, UGT8, ULBP1, UNC5B, USP2, USP21, USP44, USP48, UTS2, UTS2B, VAX1, VMO1, VWCE, WASF1, WDR17, WIPF3, WNK2, WNK3, WNT10B, XAGE1B, XG, XKR4, ZBTB16, ZC3H12B, ZC3H13, ZDHHC23, ZFYVE28, ZMAT4, ZNF229, ZNF233, ZNF25, ZNF385A, ZNF423, ZNF467, ZNF532, ZNF587, ZNF652, ZNF692, ZNF703, ZNF704, ZNF786, ZP3

Column: 11658_2025_792_MOESM13_ESM.xlsx-Overlap-Unnamed_2
Genes (569): AAAS, ACAT2, ACOX1, ACSL3, ADD1, ADD3, ADIPOR1, AFG2A, AFG2B, AGTRAP, AIFM1, AK2, AKAP9, ALDH3A2, ALG5, ALG9, APH1A, APRT, ARF3, ARHGAP23, ARMCX3, ASF1A, ASNS, ATF7, ATF7IP, ATG9A, ATP11C, ATP1A1, ATP1B3, ATP5F1A, ATP5F1B, ATP5F1D, ATP5MC1, ATP5ME, ATP5MK, ATP5PO, ATP6AP1, ATP6AP2, ATRAID, ATXN10, AUP1, B4GALNT1, BAG2, BAG4, BAHCC1, BAZ2A, BCL11B, BCL7A, BCOR, BMI1, BOP1, BRI3BP, BRMS1L, BSG, BUD23, BZW2, C1orf174, C8orf33, CACNG6, CACYBP, CAD, CAV1, CAV2, CBX8, CCDC137, CCDC167, CCDC47, CCDC9, CD47, CDC37, CDC40, CDK1, CDK5RAP3, CDKAL1, CDS2, CEBPZ, CENPVL3, CEP290, CEP44, CGREF1, CHD8, CHID1, CHP1, CLIC1, CLPTM1, CLTA, CNOT7, CNPY3, COMMD3, COPG2, CPNE3, CREB1, CRIP2, CST6, CT45A5, CTBP1, CYB5A, CYP51A1, DAD1, DDOST, DDRGK1, DDX39A, DDX49, DHCR24, DHCR7, DHRS7, DHX33, DIS3, DKC1, DLST, DLX6, DNAAF5, DNAJA2, DNAJC10, DNAJC8, DNMT3A, DOT1L, DPAGT1, DR1, DRG1, DYNC1I2, DYNC1LI1, DYNC1LI2, DYNC2I1, E2F6, EBF2, EBP, EDEM3, EIF2B3, EIF2B4, EIF4B, EIF5A2, EIF5B, ELMO1, ELOVL5, EMC1, EMC10, EMC2, EMC3, EMC7, EMC8, EMC9, EMD, ENO1, EPB41, ERG28, ERI1, ERLIN2, ERP29, EZR, FADS1, FADS2, FAR1, FASN, FBL, FDFT1, FDPS, FKBP11, FKBP8, FNDC3A, FOXC2, FOXP1, FUNDC2, FUS, GALNT7, GANAB, GAR1, GATAD2A, GATAD2B, GET3, GFPT1, GLG1, GNA12, GNA14, GNAI2, GNAI3, GNB1, GPANK1, GPAT4, GPR161, GTPBP4, H1-4, H2BC13, H3-3A, HACL2, HAT1, HDAC2, HEATR1, HIP1R, HMG20B, HMGA2, HMGB1, HMGN3, HNRNPUL2, HOXD11, HSD17B12, HSD17B7, HSP90AA1, HSP90AB1, HSP90B1, HSPA1A, HSPA8, HSPB1, HSPBP1, HSPD1, HSPH1, HTATSF1, HUWE1, IBTK, IGF2BP1, IL1RAP, IMPDH2, ING1, INTS3, IPO5, IPO9, IRF2BP1, IRF2BPL, ITGB2, ITIH3, JAGN1, JAK1, KDM1A, KDM1B, KDM5B, KDSR, KHDRBS3, KIF2C, KLF16, KMO, KMT2D, KPNB1, L3MBTL2, L3MBTL3, LARP4B, LBR, LCLAT1, LDHA, LDHB, LEMD3, LENG8, LMAN1, LMNB1, LMNB2, LRPAP1, LRPPRC, LRRC40, LRRC59, LSM14A, LSM3, LTF, LYAR, LYN, MACROH2A2, MADD, MAGED2, MARCKSL1, MAZ, MCTS1, MDN1, METTL13, MGA, MGST2, MIA2, MIA3, MIS18A, MIS18BP1, MMGT1, MORC2, MROH8, MRPL54, MRTO4, MSI2, MTA1, MTDH, MYC, MYCBP2, MYDGF, NABP2, NACA, NAIF1, NAP1L1, NBAS, NCKAP1, NCLN, NDC1, NEFH, NENF, NKX2-4, NOC4L, NOL11, NOLC1, NOMO2, NOP58, NOSIP, NPM3, NR0B1, NSD3, NSDHL, NTHL1, NUCLEOLIN, NUDC, NUDT4, OIP5, OSBPL8, OSTC, OTUB1, OTUD6B, P4HB, PA2G4, PAK2, PBK, PCBP1, PCID2, PCM1, PCYOX1, PDCD11, PDIA4, PDIA6, PDS5B, PEG10, PES1, PEX11B, PEX14, PEX19, PEX3, PFKM, PFN1, PGAM5, PGRMC1, PHB2, PHGDH, PIGO, PINX1, PKP1, PLCH1, PLEC, PLG, PLIN3, PLXDC2, POLR1A, POLR1B, POLR1C, POLR1D, POLR1E, POLR1F, POLR1G, POLR1H, POP1, POP7, POU3F1, PPAN, PPIA, PPP2R5D, PPWD1, PRDM10, PRDX1, PRDX2, PRDX4, PRDX6, PREB, PRKAR2A, PRKAR2B, PRKCSH, PRPH, PRXL2A, PSMB1, PSMC1, PSMC5, PSMC6, PTGES3, PTPN13, PTRH2, RAB18, RAB2A, RAB3A, RAD21, RAN, RANBP1, RAP1A, RB1, RBM12B, RBM33, RBM45, RBMXL1, RCC1, RCC2, RCE1, RCOR1, RDX, RHBDD1, RHEB, RINT1, RMP24, RNASEH2B, RNF2, RNMT, RPA3, RPF2, RPLP0, RPN1, RPN2, RPP25, RPP38, RPRD1A, RPS6KA4, RPTOR, RREB1, RRP15, RRS1, RTN3, RUNX3, RYBP, SAGE1, SAMD1, SAP130, SAP30, SAR1A, SARNP, SART3, SATB2, SCAMP3, SEC11C, SEC16A, SEC24B, SEC61G, SEC63, SELENOH, SELENOS, SELENOT, SEPTIN4, SEPTIN5, SEPTIN7, SEPTIN9, SERBP1, SFT2D1, SHPRH, SIGMAR1, SIN3A, SIRPA, SLBP, SLC16A1, SLC1A4, SLC1A5, SLC25A3, SLC25A5, SLC25A6, SLC34A2, SLC35F2, SLC3A2, SLC5A6, SLIT2, SLX9, SMPD4, SNAP23, SNX18, SNX9, SOX6, SPART, SPCS2, SPCS3, SPG21, SPTBN2, SPTBN4, SQLE, SRRM1, SRSF12, SS18, SSB, SSBP1, SSBP4, SSR1, SSR3, SSR4, ST13, STING1, STK24, STOML2, STT3A, STT3B, SUDS3, SUGT1, SYNGR1, SYT1, TAF2, TAMALIN, TBL2, TCF12, TDRD3, TFCP2L1, THYN1, TIMM50, TM9SF2, TMEM109, TMEM205, TMEM68, TMT1A, TMT1B, TMUB1, TMX2, TMX3, TNPO1, TNPO3, TOMM22, TOMM5, TOP3B, TOR1AIP1, TPT1, TRAM1, TRAP1, TRIM24, TRIM28, TSG101, TSPAN13, TTC1, TUBA1A, TUBA1C, TUBA4B, TUBB, TUBB2A, TUBB4A, TUBB4B, TUBB6, TUSC3, TXNDC5, TYMS, UBA1, UBA5, UBE2I, UBE2M, UBE2N, UBXN7, UFL1, UFM1, UFSP2, UGGT1, UMPS, USF2, USP36, UTP4, VDAC1, VDAC2, VDAC3, VEZT, VIRMA, VMA21, VPS13C, VPS28, VRK1, WDR12, WDR75, WDR77, WTAP, XPNPEP3, XPO1, XPO5, YARS1, YBX3, YWHAZ, YY1, ZBTB10, ZC3H13, ZC3H15, ZC3HAV1L, ZCCHC3, ZIC2, ZMPSTE24, ZMYND8, ZNF532
